Paper: PMC12206634
Source: Rummagene, which extracts columns of genes from supplementary tables. Genes are given as human symbols even where the study used another organism, and not in the table's order.

Column: DataSheet1.xlsx-Hoja1-Gene_symbol
Genes (66): TNFRSF1A, TRAF6, CXCL8, LCN2, SOCS1, IL12B, IFIT1, HERC5, IL18, IL1RN, IFNL3, NLRP3, ISG20, IL33, ADAR, TJP1, IFNA1, OASL, IFNL1, JUN, RSAD2, IL17A, FOS, SIGLEC5, HPRT1, OCLN, IFI44, IFNLR1, TGFB1, IFIT3, MX1, IL10, IL10RB, NLRP6, TBK1, TRIM25, CCL2, CASP1, IFITM1, IFNAR2, GAPDH, YWHAZ, IRF3, TRAF2, IL2, IFNB1, IRF9, IRF1, SIGLEC1, OAS1, IL22, MX2, IFNG, PTGS2, IRF5, NFKBIA, NFKB1, PPIA, RPL13A, STAT3, IL27, STAT1, STAT2, CXCL2, MAPK9, ISG15
